Source: Rummagene, which extracts columns of genes from supplementary tables. Genes are given as human symbols even where the study used another organism, and not in the table's order.

Genes (43): ABR, AMIGO3, ARHGAP32, AURKA, BTN1A1, C1orf53, CD1C, CEBPZ, CFP, CHRM4, CNFN, CNTNAP2, COL12A1, CSRNP1, CSRNP3, ECM1, EGR1, ESAM, FBLIM1, FGFR1, GIMAP1-GIMAP5, GOLGA8O, GPR85, H1-4, H2AC13, H3C2, IFITM3, KCNK17, KLK11, MAGEL2, MT-ND1, N4BP3, NCAN, PARN, PARP3, RHOU, RIPOR3, SHANK3, SLC16A11, SMAD7, SPRY4, TRIM29, U2AF1
Column: 41467_2025_56144_MOESM1_ESM.pdf-15-group_8

Genes (44): ANXA8, C6orf47, CALD1, CAV1, CAVIN1, CD74, COL1A1, COL1A2, COL3A1, COL5A1, COL5A2, COL6A3, DCN, DMKN, DSP, ELN, EPPK1, GJA1, HTRA1, IGF2, IGFBP7, KRT14, KRT16, KRT25, KRT27, KRT35, KRT5, KRT6B, KRT6C, KRT71, KRT76, KRT85, KRTAP6-1, KRTDAP, LAMB2, LUM, MMP14, MMP2, P4HA2, POSTN, PRR9, SBSN, SFN, WLS
Column: 41467_2025_56144_MOESM1_ESM.pdf-15-group

Genes (5): CENPB, GCM1, SP4, ZIC1, ZNF263
Column: 41467_2025_56144_MOESM1_ESM.pdf-19-6_7

Genes (5): CREB3L1, E2F8, GRHL2, RXRG, ZNF282
Column: 41467_2025_56144_MOESM1_ESM.pdf-20-6_7

Paper: PMC11794626
